Paper: PMC4990837 (part 3 of 3)
Source: Rummagene, which extracts columns of genes from supplementary tables. Genes are given as human symbols even where the study used another organism, and not in the table's order.

Column: 13040_2016_104_MOESM1_ESM.xlsx-Sheet1-GROUP_NAMES
Genes (1774): HCFC1, PCK2, MTREX, ABAT, GNL3L, CPNE3, TOMM34, GGPS1, RAP1B, DCTN3, PPCDC, ARCN1, ME2, EBNA1BP2, COPB2, UPF1, AIMP1, PCDH17, TEX10, P4HB, GPI, SERPINH1, RABL6, AARS1, MCM2, RCN1, CLPP, SHTN1, ENY2, RPL7, COX6B1, SENP3, SFSWAP, TMOD2, PPIF, HNRNPR, MACF1, PSMA2, DRAP1, QSER1, UCK2, PRMT1, RRBP1, NUP155, SEC23A, VAMP3, UBQLN4, PSMD14, GYG1, FARSA, ADAM28, ACP1, FGB, DDX19A, TRIM28, ETF1, RPRD1B, SNRPD3, IGF2BP1, PPA2, CTU1, PRKAR2A, ISOC1, SNRPD2, FMR1, PYGB, MSI1, OSTC, ELOB, ALDH3A2, MTHFD1L, UBR4, NEDD8, PARP11, OXNAD1, CLIC1, MORF4L2, PPP2CA, TNRC6C, ABHD14B, TARDBP, UBE2D3, METAP1, PTBP1, UBE2O, NAP1L4, PTPN23, PEBP1, PSMC2, HSDL2, RPL32, C11orf58, NAXE, MDN1, TFRC, TRMT2A, LAMTOR1, ITGA6, HNRNPK, CUTC, WDR18, NUMB, EIF3K, MBD3, XAB2, DDX6, POLR3C, HMGB1, PPM1F, GLA, EIF4EBP2, SNRPA, UBQLN1, LLPH, GYS1, CCDC27, EEF1A2, RTF2, RPL18A, LSM5, GTPBP4, GLRX5, CSDE1, TSN, EIF5, WRAP53, SEPHS1, EIF3H, MYO6, RANBP9, GALC, PPAT, RANGRF, SH3BGRL3, CDK17, MPI, FLII, SRRM2, TNPO1, NTPCR, EIF4EBP1, ECI2, IRS4, HSD17B12, LIG1, TIGAR, PABPC1, SNRNP40, NPEPPS, PITRM1, ESD, TBCA, MT1F, NT5DC1, MDH2, GLRB, TSFM, ASAP1, HIBADH, PRDX1, PGAM1, CLNS1A, PPM1B, TTN, ADH5, GLCCI1, UNC13B, TLN1, NAV2, TALDO1, PSMD11, EFTUD2, EWSR1, SYMPK, IGF2R, IPPK, TPPP, NOLC1, TAF9, MTHFD1, GTF3C1, PAWR, HPS6, HNRNPD, PFDN2, CSNK1D, GSTP1, TRMT112, NOP58, MGST3, DYNLT1, SRSF11, BCAS2, PURA, RPL10, POP7, ACVR2A, SF3A1, SLC25A20, SUCLG2, HGH1, IREB2, LBR, PLIN3, PCNA, COPE, ATOSA, NELFB, RARS1, RCOR1, DAZAP1, GLOD4, MCTS1, ACTN4, PSAP, AAR2, DPP6, OSTF1, EPS15L1, LRP1, CISD2, ASNS, KHDRBS1, ELOC, EIF3J, FMO1, H1-8, CTTN, IFIT5, WDR59, TSEN34, CCT5, WTAP, GRWD1, CSTF1, PPA1, ABCF1, STIP1, RPS8, LPCAT1, MAPRE2, BCCIP, RPL24, THOC3, FABP5, RPL7A, CLINT1, GPS2, IDH3A, LRPPRC, SPR, PDIA4, ALDH18A1, PDHB, SNX4, PGM3, CAPNS1, ATP5F1A, JAG1, RPS15, NELFA, CLTA, CSNK2A1, FAM50A, SLC22A10, CBR1, AHSA1, PRPSAP2, SART3, TBC1D4, DHX38, TTI1, VCL, MRPL11, RRM2, LUC7L, NCDN, RRP12, PDLIM4, DHX16, GNS, HADH, CCT6A, USP15, TAF7L, FOLR1, PSMD8, PLS3, TSNAX, PICALM, RRS1, SRSF1, GATD3, DHX30, AFDN, GBF1, HSPA14, SPTBN5, ACO2, DARS2, GAR1, AASDHPPT, PDCD2L, SF3B5, NFATC2IP, ULK3, FXR2, RPN1, ARHGAP1, ALKBH5, NCKAP1, RPL3, ATG3, HNRNPU, CDC5L, SH3GLB1, GANAB, H6PD, ZCCHC8, EXPH5, SCAMP1, IRGQ, RAB11B, SYNE1, FOXK1, TMCO1, AHNAK, EEA1, FH, KRT18, GTF2B, MRPS5, GINS4, TCERG1, DDT, VTA1, CCDC12, PFKM, TST, MRPL53, IGF2BP2, CCT4, NEMF, ATG7, PPP2R1A, PRDX6, PTGES3, MAPK1, COMMD2, TERF2IP, EIF3I, CALM3, QSOX1, MVK, RPL37A, CPSF6, DYNLRB1, CFAP298, MAP1S, DNM1L, ITGB2, ERI1, EIF4G2, NIT1, CHD4, NOL8, AFG2B, RBM15, TRIP6, H1-4, DRG2, XPO5, KLC1, PRIM2, SDF4, UCHL5, AURKA, ATP6V1B2, BBS10, CAPZA1, CTNNA1, LYPLA1, RPL14, ACTR3, YWHAB, SUGT1, RPL30, SGTA, PSMD6, RPL23, HECTD1, HSPA9, CKB, CTNNBL1, ILF2, SLC1A1, RUVBL1, RPL31, ALDOA, H2AX, DDX46, USP8, PSME3, EIF4A3, UBA2, MAGED1, PRDX3, ANP32B, DDB1, POLR2A, RAN, DUSP9, CS, PYM1, DRG1, TPRKB, GEMIN4, C19orf25, ZFP36L2, RAPH1, PDCD4, THOC1, COIL, KARS1, RPS28, METTL1, NSD1, PRPF6, HSPE1, EIF3E, BAG3, RNASET2, HSP90AB1, LRBA, DDX17, DPH5, RPRD1A, KIF3B, PNN, NXF1, RPL28, ARHGAP17, CUL5, EIF4G1, EDAR, EXOSC5, KCTD12, TXNDC12, ZWINT, OAT, KDM3B, CWF19L1, CYB5B, FHOD1, CRLF3, CPOX, DOHH, MYG1, GBA1, SRPRB, EEF1A1, EEF2, ACIN1, SCFD1, MED19, ALDH9A1, AKAP8L, G6PD, PTGFRN, PEA15, HP1BP3, SNRPB2, CHORDC1, HMGCS1, EXOSC7, DDX23, DCP1A, CBX3, ENO3, TCHP, MINK1, HNRNPH1, TAGLN3, NUBP2, SRP68, KIF2A, SLC7A1, LDHB, TSR2, PPM1G, CMTR1, PCMT1, HMOX2, AK1, TUBG2, GBE1, PSMD4, REPS1, SLC1A5, LRRFIP1, SNRPA1, CSPP1, COPS5, ACTR10, RNH1, MED4, LDHA, LRRC47, DNMT1, GOLGB1, PLCG1, SNRPC, PSME1, TAF15, SSB, RPL4, SCAMP3, MARCKSL1, LZTFL1, CRK, XPO1, PLOD2, CDC73, GAPDH, PRKCSH, TKT, DIAPH1, PRIM1, DDX50, UBAP2L, KHSRP, SRI, ATXN10, CCDC6, KTI12, OSBPL1A, UBE2M, SETD3, ELAC2, GPS1, WDR82, NUDCD3, SAE1, GMPPA, TIA1, HSP90AA1, RAP1GDS1, RPS7, GNE, METTL2B, TBCD, TPD52L2, ARID4A, SMC1A, SAC3D1, IRF2BP2, IDH3B, UCHL3, HNRNPC, AP2B1, PQBP1, RBM26, FERMT2, QRFPR, DDX41, BSG, CCS, FGD6, RFC2, HK2, AIMP2, PEPD, C1orf94, GNL1, NARS1, SUB1, NUP153, CDK11B, ARHGAP21, NELFCD, DYNLL1, HELLS, TNC, HNRNPF, UBR7, HUWE1, CRKL, RFC3, ALDH1B1, POLR1G, RABGGTA, RUVBL2, AFTPH, SDF2L1, FBXO22, SON, TARS1, ZPR1, SPAG9, PLPBP, KIF5B, TIMELESS, CCNB1, ACADS, ACTN1, LRRC40, YWHAE, ABCA1, WDR77, CYB5R3, NFS1, PRDX2, EEF1E1, PRP4K, DNPH1, CZIB, FTL, SRSF3, GRB2, G3BP1, ACLY, GIGYF2, ICMT, SNAPIN, ZC3H15, PIP4K2A, NT5C, RAD54B, IQGAP1, GLMP, PGLS, MAP1B, NIT2, ECHS1, EIF3A, PAF1, COPS8, CKAP5, SARNP, EEF1B2, MRPS25, SNRNP200, CA2, RPL21, GTF3C5, NUP50, EIF3L, FASN, MRTO4, ATP6V1E1, CNOT1, GLRX, ANP32E, NCBP1, EDF1, ACAT2, CCAR2, NOTCH3, UQCRH, SF3B3, COPS2, PSMD13, GET3, TMED10, MRPL12, CALU, OGA, MTPAP, SPTAN1, STRAP, CSNK2A2, ISLR2, PRMT5, QRICH1, RBM5, PSMD9, RPL36, NAA50, SF3B1, TUBA1B, F8, SRSF10, F8A1, SLC27A3, FASTKD4, CNN3, PDIA3, HACL2, FAF2, HNRNPM, RPS27A, PRKRA, RCC2, COL2A1, ATP6V1G2, PYCR3, RCC1, RNF114, CDK2, PFDN5, RBM14, DUSP3, COX5A, GDI2, EIF2A, CALR, NRBP1, DNAJB1, CYRIB, DYNC1H1, TOM1, OLA1, EDRF1, GOT2, P4HA2, SGTB, LMAN1, KPNB1, TLL2, IGBP1, GLUD1, XRN2, CDK5, SCYL1, RHOG, DPYSL5, GSK3A, CRTC1, TIMM44, CCT7, TXNRD1, MEA1, MSH6, BZW2, FKBP3, RANBP3, DLD, FAF1, CTH, PLCB4, SH3BGRL, ALDH7A1, CEP170B, CNOT9, COPRS, MYH6, NUDT5, CXXC1, CDKN2B, MAP7D1, SACM1L, CYCS, IMPDH2, CTPS2, VBP1, RAB1B, RPS24, POLG, KLC2, UAP1, ACAT1, HSD17B10, RBM4, SFPQ, RTCB, TRIM25, POLDIP3, AGL, SH3BGR, RNASE11, ETFA, POLR2C, EIF2S3, PLRG1, NCAPH, PPP5C, ZNF593, NUP85, CDV3, ISYNA1, LARP1, EIF1, SH3GLB2, PGM1, GPKOW, APEH, GFPT1, BAX, ATP5PD, RAB1A, PLOD1, ILK, CNDP2, ITPA, PPP1R14B, ATM, PHGDH, TRA2B, ACTR1A, DNAJA3, MTHFD2, PKN1, H2BC14, IPO5, RNF40, UFC1, MCMBP, USP39, MCM6, RPL17, MS4A7, ADAR, TUBB, TXLNA, ST13, HINT1, SRSF9, PSMA7, QKI, EIF6, RPS18, NELL2, RAB3GAP2, EIF2S1, USP5, RPL6, LRIG1, PELP1, ENAH, SRSF5, PNPO, PGK1, U2AF2, WDR44, CYP51A1, TIMM8B, ZNF211, NHP2, RPL18, RDX, DDAH1, VPS41, PPP4R1, SNRPN, TXN, P4HA1, CSTF2T, FUBP1, MAP2K1, DSP, SERBP1, SPAG5, GSKIP, EXOSC6, GDF9, PEX5, PABPC4, TUBB4B, TYMS, COTL1, LRP12, SLC3A2, SLIT2, UNC45A, CORO1B, HEXB, NAT10, RBMX, TATDN1, XPOT, STAT1, F5, ABCF2, RPL22L1, PSMD2, CUL1, RAB10, LAS1L, VARS1, THOC6, SEC23B, PITPNB, THUMPD1, SIRT1, PRKCI, ACOX2, PPP1R12A, STAU2, ADSL, HMGB3, YTHDC2, SCP2, RO60, COPG1, NMD3, LARP4B, PSAT1, MPST, RTCA, IGDCC3, DIS3, CHERP, XRCC5, SORD, EIF2S2, RBBP4, BYSL, EIF3D, SMAD2, MIF, RSL1D1, RPS3, NOC3L, PSMD3, TUFM, SSR3, RPL35, MCM4, CDC37, EIF3C, ECI1, PA2G4, ADD1, SNX1, MAT2A, PPP4R2, BOP1, VIRMA, UBL4A, CCNA2, NOPCHAP1, GEMIN5, GSTZ1, ADD3, SBDS, CNPY2, ZNF385D, HSPB1, RPL27, SNAP29, SPTBN1, MRPL10, WWC3, CHMP5, POLD1, NDRG3, HNRNPAB, POLR3A, DST, GABBR2, PCBP1, NUP54, RAD21, EMG1, RPL13A, NAE1, PAMR1, ISOC2, LLGL1, UGGT1, NOP56, NCOR1, UBE2I, UMPS, PRPF8, TOLLIP, CAPZB, EIF2B3, RALB, EDC3, ATP6V1H, SF3B2, SF1, UBE2S, SEC23IP, RPS4X, TAB1, ATOX1, RRP1B, CEP290, BCAT1, RPS12, CHRNE, RAD50, ECH1, ECPAS, RPS15A, COPS6, CAPRIN1, GPHN, PGD, SNRPD1, C6, PWP1, ALDOC, APOLD1, UBE3A, ZC3H7A, ACTR2, UBA5, SRRT, NIBAN2, PSMB2, VPS35, FTO, MTAP, TSR1, SNRNP70, RPL22, DNAJC2, SF3B4, PPIH, BRAT1, INTS4, GID8, HBS1L, ATP2A3, GARIN4, NUTF2, MROH8, BRD2, PPIL1, AP3D1, TPP2, RAB8A, SNRPE, PES1, SPEG, DNAAF5, RPUSD2, CAPG, HNRNPH3, PIP4K2C, RFC1, EIF5A2, TIAL1, CLPX, VPS26A, PAICS, IPO7, HDDC2, NUDCD2, GOLGA3, MLST8, PGRMC2, GLUL, RPS14, ZNRD2, NVL, EZR, YWHAG, FAH, HSPH1, PUF60, PARK7, MED10, RTN4, LARS1, PEF1, CCT2, DARS1, RFFL, SPAG17, UFD1, ANXA2, FAU, NAP1L1, TBR1, MNAT1, SCOC, CARS1, SRP54, FIGNL1, IWS1, CAPN1, CCT8, ATE1, MRPS35, EIF3G, PAFAH1B3, ELOF1, LARS2, TCOF1, PSMA1, ARFIP2, PSMF1, SRSF6, AKAP11, ACADM, DCUN1D5, NUCB2, PAK4, SRSF2, NEFM, MAT2B, PHB1, APEX1, TOP2B, GORASP2, PSMC6, ERLIN2, RELCH, ERP29, PKM, NPM3, JPT1, DLAT, PFN1, SHC1, GTF2E2, RAI14, ANKFY1, NSDHL, PAPSS2, C12orf57, WBP11, NIPSNAP1, USP14, RHOA, GTF2F1, PPP1R12C, PFKP, DCTN5, ANKAR, DCTN4, FADD, ERH, UBE2K, TMED4, GNL2, CKAP4, NACA, CAPN2, MOCS3, HARS1, SRPK1, SCRN1, COPZ1, NOL12, SNX3, PAK2, ASPSCR1, LTA4H, ACTB, SHPK, PIR, CHL1, TSEN54, SMG6, CNTN4, HADHA, FKBP1A, CACNA1I, EML4, PAPSS1, MRPS16, POLR2L, GSTCD, USP13, BCLAF1, PPP1R11, RPL39, PRMT3, PPP1R10, MRPL15, NUDC, ERCC3, AKR1B1, PRCC, PUS7, OSGIN2, FDPS, NFKBIE, PXMP2, EPRS1, RAB21, APMAP, CIAPIN1, AKR1A1, RPL5, CDK5RAP2, RNF126, UBA1, AHCY, HDGF, KPNA6, SNW1, RNF20, DPH2, SLC13A2, HNRNPL, ACOT2, NMT1, RARS2, CLTC, ADO, SMC4, PPM1A, MCM7, SH3GL1, ETFB, PFDN4, HSPA1A, NRAP, MORF4L1, HNRNPUL1, ATXN2L, PAFAH1B2, SEC16A, RTRAF, GINS2, AP3B1, ERP44, ZNF622, AGPS, CTNND1, PARP1, FXR1, SRP14, DCTN1, SMARCA2, ANXA11, CUTA, ENSA, BARD1, SOD2, TRMT61A, DDX20, POLR2F, BLOC1S1, NUP210, SF3A3, PGRMC1, ROCK1, IPO11, PASK, NSUN2, GLO1, SRM, UBE2G2, AAMP, PFDN6, H2BC13, SHROOM2, NASP, SRP19, NPM1, TBCB, DHX29, TUBA1C, ILF3, GPD1L, ELOA, PTPA, SH3PXD2A, RPA3, RANBP2, IPO4, PSMC1, POP1, CSE1L, GNL3, YRDC, BTF3, NPLOC4, TPI1, RPL8, DZIP3, HTATSF1, POFUT1, UCHL1, AKR7A2, PSMA4, TARS2, CAP1, XPNPEP1, PSMC3, SHMT2, WARS1, EEF1D, IDE, DHX9, PPT1, YBX3, PSMC4, LUC7L2, PRDX4, POLE3, TRMT6, UPF3B, RPS13, SMC2, ARHGDIA, ATP6V1A, TRMT1, AKT1S1, RPS9, SNX5, CUBN, SMC3, PDLIM1, GIT1, PPIL4, RPS5, PTMS, ZW10, IMPA1, TBC1D23, ERO1A, PIN1, HSPA5, THYN1, CTPS1, JPT2, MAGED2, RPS27, PRPS1, CSTF2, USP9X, GTF2F2, PHC3, ARHGEF10, PDS5A, PSMD1, PSMB1, CFAP20, MYBBP1A, ZYX, MYH9, ARHGEF2, STAT3, DDX1, XRCC6, TKFC, EDC4, SRP72, GMPPB, NRDC, UBE2L3, SEC31A, RPA1, COPS4, SRSF4, MBIP, KIF11, EEF1G, RPS6, CAMK2D, NSFL1C, HSPA6, SMARCAD1, HARS2, MTA2, EXOSC4, MYL6, RCN2, PDIA6, EIF2B4, PHAX, HSPA8, EIF3F, FTSJ3, OSGEP, C17orf75, LAMB1, PTPN11, PGM2, ADARB1, CMPK1, CFHR5, CFL1, CYFIP1, SUPT5H, SYAP1, M6PR, SERPINB6, TK1, RNPS1, PRPF4, GART, DNAH7, PDCD5, MRPL47, TSC2, MDH1, IMPDH1, ADSS2, SUCLG1, DDX51, PDCD6IP, POLR1C, FUS, TMEM109, MEGF6, MATR3, CPM, NENF, ARPC3, DYNC1LI1, HSPD1, GNPDA2, APRT, GRIPAP1, RPS3A, DNAJA2, RNPEP, NDEL1, CDK13, PACSIN2, CELF1, RAB14, LTV1, TUBB6, SNX6, RPL11, CSK, SLC39A7, PSMD7, SMN2, TP53, BPNT1, COPB1, H2AC25, KPNA2, KRT8, BANF1, RPN2, SDAD1, C5orf22, GCLM, CSTF3, PBDC1, UBE4B, MAP4, HPRT1, RPS11, PSMB3, MED17, GRHPR, NAA15, NUP214, HTT, RPA2, GSTO1, ADK, FIP1L1, PPIG, FLNB, ECHDC1, ATIC, YWHAH, CUL3, PPME1, RPS26, HNRNPA3, NUDT21, ANXA6, ARL6IP5, IARS1, ENO1, ACTA1, SOD1, GEMIN8, CAND1, LARP4, CCNI, DNAJC17, CCT3, MSN, PPP1CC, HNRNPA2B1, STRN, DUT, MYH10, RPS2, HNRNPH2, PRPF3, GMPS, LONP1, METAP2, EIF2B2, RPS10, NIFK, SUPT6H, RANBP1, HYOU1, SORCS2, EIF3B, HNRNPDL, DCTPP1, ACO1, USP7, HMBS, THOP1, DHX57, DDX18, CA8, RNF10, MOV10, MAPK14, CPSF2, COPS3, POGLUT3, LUC7L3, PRKDC, GCSH, DCTN2, PEX19, DR1, C9orf78, BZW1, MRE11, MMS19, PPIB, GSS, PPP2R5D, IPO9, SEC61A1, PRPSAP1, ITGB6, CHMP4B, RPL9, HAT1, GTPBP1, FEN1, LYAR, TMPO, CERT1, RBM39, ZFR, EPS15, SF3B6, UBA3, GLRX3, UBQLN2, VAMP2, VAT1, ABCD3, PSMG2, CAD, HMGB2, MRPL17, RBM7, PCDHB15, CFL2, ARHGEF18, TPT1, NONO, USP10, ANXA5, BLMH, DDX42, HSPA4L, SNRPF, DCAF7, EPB41L3, CANX, RBM10, ZC3H14, FLNA, PSMA3, COLGALT1, UNG, ADI1, H2AC18, SMG1, SAMHD1, KNL1, CNBP, BABAM2, ZNF280D, UBAP2, DNAJC8, PYGL, CD93, USP47, UBA6, ATP6V1G1, OTOA, PRPF19, GRSF1, CDC123, PRDX5, GCFC2, RAB3GAP1, SLC4A1AP, TPM4, MANF, NOL9, RANGAP1, ACAA1, MCM3, FYTTD1, CDK12, CRYZ, ILKAP, MAP2K4, DDX5, CKS2, KIFBP, STMN1, CNOT12, SCCPDH, TFIP11, RAC2, GRPEL1, CELSR2, RPS19, GMFB, DPYSL2, PSMD12, GDI1, SAR1A, IDH1, CDK2AP1, PLS1, NANS, ABCE1, NIF3L1, RACK1, TRUB1, BSCL2, LSM4, TBC1D13, MRPL4, CIAO2B, CBS, DHX15, TIPRL, MAPRE1, KIF3A, HACD3, DNAJA1, RPS17, METTL13, PCBP2, MSH2, PKN2, BTN3A1, NOC4L, SND1, INTS3, RPL10A, ALG10, MLF2, DNM2, ARF1, PRRC2A, SYNCRIP, SREK1, AP3S1, CWC27, CD2BP2, ELAVL1, NUCLEOLIN, CCAR1, RPL38, RPS20, YWHAZ, MTPN, CDK6, MAP3K2, POLR2B, GSTM3, PPP1R7, RFC4, BAG6, PBK, THUMPD3, CETN2, MYH14, PSMA6, SRSF7, SSBP1, UBR5, PSMB5, BID, RPL27A, FARSB, SPRTN, EHD1, RPLP0, TRAP1, PAPOLA, NSF, VIM, CHCHD2, YWHAQ, GINS3, RAC1, SENP2, DDX55, PSMC5, NLE1, AKAP1, UROD, UBFD1, TTLL12, RPS6KA1, BDH2, STAU1, ANXA7, G3BP2, TMOD3, IFNA8, PSMA5, MCM5, SDHA, ACOT7, GLS, TWF1, SHMT1, CASP7, RRM1, REXO4, BRIX1, IGF2BP3, YARS1, FSCN1, PPP1R8, TBL3, EIF5A, FBXO7, NUP93, UBE2N, REXO2, RBM33, OSBP, PLEC, SKP1, CLIC4, FKBP4, HSP90B1, GOT1, HSPBP1, CBFB, H4C16, CTSD, PPIL3, AKAP12, ESYT1, ZC3H11A, ANGPTL3, AIP, HDHD5, ZNF326, PRPF40A, TOMM70, SNX2, LAP3, ADAMTS3, GTF2I, GALNT15, UGP2, PUM1, PMPCA, ALKBH3, RPS16, SETD7, PSMB4, EXOSC1, ALYREF, ALDH1A2, S100A11, DNAJC7, DHX8, BROX, TBCE, ARMC1, YBX1, HAUS8, RPL12, EXOSC10, GPR50
